Paper: PMC10614812
Gene lists read by software from the paper's tables and supplementary files (Rummagene). Names were converted to human gene symbols, whatever the organism studied; row order is not kept.

Column: media-1.xlsx-Table_S2-Table_S2_gene-level_information; media-1.xlsx-Table_S5-Table_S5_Testing_for_differential_effects_of_individual_genes_on_genes_associated_with_classes_of_blood_traits_in_GWAS; media-1.xlsx-Table_S6-Table_S6_Mean_absolute_effect_of_individual_genes_on_genes_associated_with_classes_of_blood_traits_in_GWAS
Caption: structural Hamming distance (SHD), precision, recall, F1-score, mean absolute error and runtime (Figure 1b–c, **Table S1**)
Genes (787): PABPN1, RPS5, LSM7, PSMD9, CEBPZ, BBLN, RPS3, DDX10, TMX2, IMPDH2, CCT3, TRIAP1, NDUFB8, SPCS2, RRP9, TSR1, TCP1, TIMM13, ISG20L2, SUPT4H1, DIMT1, NDUFS5, RPL23A, MRPS12, POLR1H, NAA10, SURF6, CENPH, DNAJC8, EIF5, COX7C, HAUS4, HUWE1, SSRP1, EIF4G2, EIF3J, COPS6, MRPL1, H2AX, SNF8, ZNF207, DLD, SDHC, PRMT1, CCT6A, RPL18A, RPS17, PSMC2, SS18L2, SART3, ARPC2, GEMIN5, UTP6, CBX1, TXNL4A, ATP6V1A, LAMTOR2, SEM1, NUDC, PRP4K, OPA1, FARSB, MRPS11, RPL17, PPIH, MRPS10, VPS25, NELFE, EEF2, EIF5A, PSMB5, MRPL22, DHX15, TUBB, MRPS14, ANKRD11, RPL27A, IPO9, COPS4, PRRC2A, GTF2A2, POLR3K, EIF3F, SEC13, RPS4X, RPS19, UTP20, MRPS26, NOL8, RPL13A, TLN1, LSM5, RPL23, BDP1, COPZ1, U2SURP, CUL3, ADSL, GLRX3, TCERG1, TRMT10C, TOMM22, PRPF19, ARF4, NACA, EIF2S1, MRPL54, DENR, PAM16, EIF2B3, WDR12, NDUFAF3, SMC1A, MED4, GMPS, C19orf25, NAA15, CCT8, HMGCR, PSMG3, PTCD3, LRPPRC, NELFCD, PPP2CA, EXOSC4, POLD2, RPS23, TARS1, ZFC3H1, UBE2L3, RPL7, PSMB7, C1QBP, LONP1, UBE2N, WDR36, UQCRFS1, SNRNP200, NIFK, SF3B5, SNRPF, DBF4, OXA1L, RPL9, RPL29, AHCY, MAD2L1, RAB4A, KIAA1143, KXD1, DPM2, RANBP2, PRMT5, EXOSC8, RFC2, NOP58, NDUFA8, LAMTOR4, ACTB, RPS2, PSMA4, MRPS2, DHX9, NEMF, SMC4, ATF4, FEN1, MRPL2, PPIL2, PUF60, PSMA2, EEF1G, PPP1CB, MRPL37, EIF2S2, NUP214, ILF3, RBM4, MCM5, UQCRB, UQCRC1, SRSF1, MED1, CDC42, MRPS18B, PSMG2, ROMO1, EIF3H, CDC16, BANF1, TMSB10, CENPW, BRIX1, PGD, RPL26, ATP6V0B, LSM2, RIOK2, ERH, MCM6, DNAJA1, RPS28, HSPA9, MRPS24, ENO1, SNRNP40, SBNO1, SRP54, TRAPPC3, ATP6V1F, RBBP4, CAPZB, MRPS35, RPS26, TADA3, SOD1, SNRNP25, MRPS22, SLBP, PDCD6, RBX1, RSL1D1, UROD, RPLP1, HNRNPL, CCDC59, SEPHS2, XRN2, NSL1, FBL, DCTN2, LSM3, PSMB1, DCUN1D5, ANAPC13, CSE1L, TIMM8A, LTV1, RBM28, DHX36, CCT4, MIS18A, NDUFB4, SPTSSA, FAF2, PCNA, RPS21, ZMAT2, SUPT16H, THOC3, PDCD6IP, RPS3A, RPS16, CHMP3, PDCD7, CNOT1, NFATC2IP, PSMD11, FNTA, TOMM40, EIF1AX, MCM7, CCDC137, PES1, EXOSC7, PRELID3B, RPL32, DDX24, PPP4R2, ZCRB1, EIF3A, TGS1, ARGLU1, CHCHD1, COPS5, HSPA8, PMPCA, RPS20, RPL13, GLRX5, RPF2, SRRM2, EIF3G, DAD1, MRPL50, RPS12, CLTC, SERBP1, HEATR1, COX6C, SNRPE, LSM4, ACTL6A, DNAJC9, PNN, RBM25, HNRNPM, MED28, SRPRB, ANAPC11, MRPL28, NOP16, METAP2, PSMA3, HNRNPU, PRPF40A, PSMD13, MRPL36, DDB1, CSNK1A1, MRPL39, MRPL4, EIF2S3, RPS14, FNBP4, RNASEH2C, TMEM258, NSA2, CDC123, SRSF7, EIF4E, RPL34, NUCLEOLIN, PPP1CA, DDX52, MRPS21, YARS1, EIF4G1, DTYMK, TRAPPC5, RBM42, SUPT5H, DRG1, RAC1, AIRIM, SRRM1, BTF3L4, HSPD1, HNRNPH1, RPL18, PDCD2, OSTC, PPA2, IARS1, MRPL16, CIAO1, PSMD4, TIMM9, HMGN2, BCLAF1, CSNK2B, RPL4, PCBP1, CKAP5, SRSF10, NOPCHAP1, RPL10, MYCBP, GSPT1, ATP2A2, MED10, UBE2D3, RPS27A, NUTF2, TPR, DKC1, GFM1, UBA2, DNM1L, SFPQ, NUP54, NDUFA6, GAR1, RPP21, SRP19, TRAPPC4, UTP18, TARDBP, RPS18, CNIH4, NOB1, SUGT1, ATP6V1G1, GTF3C6, MRPS34, DDX5, RPL11, POLR1G, SAP18, TFDP1, AATF, COX17, STARD7, RPS10, RPS24, CDC73, TKT, TRMT112, DNMT1, QARS1, NEDD8, CIAPIN1, ARPC4, RRP1, SLC1A5, TFAM, PFDN6, ORC6, VARS1, CHORDC1, DDX21, RPN1, PCBP2, RPLP2, MRPL9, RPA2, RPL5, PPIL4, NDUFB6, TIMM10, TMA16, RPA3, BUB1, BCAS2, RPL15, RPL3, POLR2G, RPL24, MRPL18, CMPK1, NDUFB10, ABCE1, PSMD3, MCM3AP, RBM17, RUVBL1, SRRT, SENP6, PSMB2, NDUFB7, SAE1, RPS7, SNRNP70, SRP72, SRSF11, RABGGTB, ATP6V0C, TRAPPC1, RTF1, RNPS1, C9orf78, EIF1, DYNC1H1, EIF3E, DYNLL1, BRCA1, GPN3, RSRC2, POP7, MCM2, STRAP, PDCD11, PFDN5, SAMM50, TPX2, CFDP1, SMC2, TUBA1B, CCT5, ELP6, SDAD1, SRP9, CLSPN, GTF3A, EGLN2, SLX9, ADRM1, MAT2A, DDX18, UBC, SFSWAP, MRPL32, MRPL13, RPL36A, XPO1, ABHD17A, MRPL35, NUDT21, MDN1, TTF2, RAC3, HNRNPC, TRNT1, MRPL3, GNL2, TAF7, ACTR2, RPL37, SETD2, CCNB1, RPL26L1, CYC1, RRS1, MRPS31, NOP10, MRPL38, GTPBP4, MZT1, KRT10, RPLP0, RAD51C, TRA2B, UBA5, AURKAIP1, MRPL14, PPIA, NPM3, RPS27, RPL31, IARS2, MRPS6, NAE1, PSMD7, COX5A, RPL8, NDUFA2, RPS15A, ABCF1, COA5, ILF2, CYCS, NCAPH, DDX6, SDHA, PMF1, NAA20, URM1, WDR75, RPL14, MRPL33, LYRM4, NUP62, MAGOH, MICOS10, DDX46, NDUFAB1, POLR2E, PAXBP1, IPO7, NBAS, XRCC5, GINS2, SRP68, SMC6, UFM1, HBS1L, DAP3, HECTD1, CSTF3, PPME1, NOL11, UBE2I, RFC3, MRPS5, GRSF1, CLNS1A, URI1, ACTR3, RPSA, THOC7, RPS6, COPS8, BTF3, GARS1, DCTN3, COX5B, SSU72, PTMA, CS, RPL38, MRPL19, C19orf53, DDX23, TSFM, RPAIN, CENPK, TAF1D, YBX1, MCM4, RPS9, PSMC4, RPL35A, UBL5, AHCTF1, MARS1, CCT7, IFITM2, NCAPG, TOP1, BUB3, MRPS7, KRR1, EIF3I, HSP90B1, EIF6, SON, NDUFS3, COPS3, COQ4, ANKLE2, PSMG4, TCOF1, UQCRH, RPL30, CRKL, SSBP1, NUBP2, SBDS, EIF3L, MRPS27, HNRNPR, WDR43, GTF2H3, CDC45, MRPL51, KARS1, NASP, PPP2R1A, SRP14, VPS28, RPN2, SLC25A3, MRPS9, DPH3, RAN, EIF3M, NDUFA11, UPF3A, RNF8, MRPL41, EIF3D, UQCRQ, SRSF2, RPL12, AP2S1, TOMM20, DDX1, RPL36, PGAM1, PNPT1, ATP6V1E1, TBCA, MYBL2, PRIM1, CDC5L, RSL24D1, IMP4, VBP1, MRPL20, DARS1, OSGEP, NCAPD3, RPS29, RTCB, COX7B, EMC7, ZNHIT3, RPS19BP1, ATP1A1, MRPL55, RPL10A, TUBA1C, MRPL27, EIF2B1, SPCS3, RPS13, PSMD2, RPL37A, MRTO4, RPL21, MRPS23, ARL2, THOC2, YEATS4, REXO2, MRPS25, COPE, PRELID1, COXFA4, RBM39, GUK1, GATA1, PSMG1, DDOST, UXT, LSM6, DRAP1, EMC4, TMED2, PNO1, SNRPD1, CCNH, PDCD5, SEC61G, POLR2I, TFRC, FARSA, PHB2, POLR2L, BRK1, PFDN2, DDX54, RPL19, RARS1, RAD21, PHB1, POLR2H, WDR46, LARS1, MCM3, HMGA1, PSME2, PNISR, TNPO3, USP39, UQCRC2, MRPL45, ABT1, LAS1L, C1D, CWC15, PTBP1, RPL36AL, H2AZ1, H3-3A, SARNP, NOL7, PPA1, POLR2B, EBNA1BP2, CCT2, SMC3, WDR83OS, GAPDH, XRCC2, GRWD1, SKP1, RBMX, POLR2F, GTF2F2, NIP7, LSM12, PPP4C, MAD2L2, SNRPB, TXN, NOLC1, UQCC2, MIS18BP1, ETF1, DDX56, NDUFB3, DNAJC19, NUP107, NHP2, TTC1, WDR74, DNTTIP2, LSM10, KPNA6, PFN1, PCID2, SUMO2, PSMB6, PPAN, EPRS1, SEC61B, PWP1, VPS29, SNRPG, RPS11, CHCHD2, KPNB1, RPL6, SEC63, NAA50, SLC39A7

Column: media-1.xlsx-Table_S2-Unnamed_1; media-1.xlsx-Table_S5-Unnamed_5; media-1.xlsx-Table_S6-Unnamed_6
Caption: structural Hamming distance (SHD), precision, recall, F1-score, mean absolute error and runtime (Figure 1b–c, **Table S1**)
Genes (785): CCT7, EXOSC4, IFITM2, PHB1, ACTB, DDX23, TOMM22, OXA1L, UBE2I, DNAJC19, DHX15, PSMG1, RPS7, MRPS5, RPL24, MRPS14, MCM4, NOP16, OSGEP, KRR1, MRPL3, SPCS3, CWC15, TPX2, PSMB2, UXT, MRPL18, MRPL50, NAA50, MRPL19, RBM39, MRPL38, ANKLE2, RPL14, C1QBP, RUVBL1, EIF3G, ATP6V0C, TXN, NDUFB10, RNASEH2C, SERBP1, ACTL6A, TTC1, TMEM258, EEF1G, MRPL33, DDOST, PRRC2A, SLC1A5, H2AZ1, TOP1, GEMIN5, NAA15, SNRPD1, NDUFB6, RAD21, NOL8, RPL19, SFSWAP, RPL6, ATP6V1E1, NDUFS3, DAP3, SART3, BDP1, RPL36, PSMA2, RPS19BP1, EIF1, PFDN5, RPL13, PABPN1, RPL17, TRAPPC3, LYRM4, PCID2, PRP4K, DIMT1, PNISR, NPM3, TGS1, PSMD13, MRPS7, PCNA, PPP2R1A, GAR1, COPS3, ANKRD11, H2AX, TOMM20, TADA3, CS, RPL34, UBA2, COPS4, DRAP1, MRPL37, OPA1, LRPPRC, RFC3, LAS1L, RPL9, COXFA4, DDX5, MRPL54, TCP1, PFDN2, MRPL13, PSMC2, MIS18BP1, MRPS31, RARS1, COPS6, CAPZB, PSMA3, EIF5A, FEN1, RPS24, MRPS34, PRELID1, ANAPC11, RRP1, HNRNPH1, UTP18, HBS1L, PRMT5, SBNO1, PGD, NUP214, RPS27A, MRPL41, PUF60, SSRP1, RTCB, DDX54, SDHA, AHCTF1, NDUFB7, NFATC2IP, RPS28, CHCHD2, EIF2S3, EIF1AX, TBCA, RPL29, PDCD7, KARS1, POLR1H, AURKAIP1, PTCD3, MYCBP, VPS25, NDUFB4, PDCD2, PSMB6, CBX1, COPE, RPS23, RPS15A, RTF1, ATP6V1G1, PPME1, POLR2L, SEC13, EIF3H, TARDBP, YBX1, OSTC, NBAS, SDHC, MRPL20, EIF3A, TUBA1B, BTF3L4, EIF3M, SMC6, MED10, EIF3J, LSM3, FAF2, CCT6A, TIMM10, UBC, SEC61G, SRP19, RPL8, CDC5L, RPL37A, RPS6, NELFE, IMPDH2, COQ4, NDUFAF3, EIF2B1, SEC61B, LONP1, THOC7, ARL2, PPA2, RPL10A, RPN1, PDCD6IP, COX7B, FARSB, MRPS10, SDAD1, CKAP5, RPL35A, ZFC3H1, GLRX5, CDC73, TFRC, MRPS24, DLD, CSE1L, TSFM, NUDT21, MRPL2, PPAN, TARS1, EXOSC7, ZNHIT3, U2SURP, BRIX1, EGLN2, CYC1, ZCRB1, SRRT, MRPL1, UBL5, HNRNPU, DYNC1H1, CHCHD1, TIMM13, EIF6, NUP107, DAD1, NDUFAB1, PDCD6, DHX9, CUL3, RIOK2, PSMG4, PCBP2, ARF4, ATP1A1, PPIH, GATA1, MRPS35, SNF8, PMPCA, NCAPD3, CCT8, MRPS26, MCM6, XRCC5, MRPS27, MCM3AP, MAD2L1, RSL24D1, C9orf78, NDUFA8, THOC2, PPIL2, TOMM40, MRPS23, ELP6, ZNF207, NDUFA6, RAN, RNPS1, RPS29, CHMP3, SNRPB, NCAPG, ZMAT2, CLSPN, PPP2CA, ATP6V1A, UBA5, MRPL51, TRAPPC1, CSNK1A1, SNRPG, RAD51C, RPS20, RPL18, RBM42, MCM3, ACTR3, RPL27A, CLNS1A, CENPH, UQCRC1, CCT2, CDC45, PCBP1, SOD1, CSTF3, HMGA1, RABGGTB, WDR75, XRCC2, DPM2, RAC1, RPA2, POLR2E, EIF5, PRPF40A, DYNLL1, RPAIN, LSM5, CLTC, VPS28, GTF2H3, SLX9, WDR12, UTP20, MRTO4, RPS10, PPA1, THOC3, HSPA8, TNPO3, C19orf53, UBE2L3, SLBP, SURF6, RPS14, RPA3, CCDC137, RPL32, AATF, PNN, NEDD8, TTF2, NAA10, SRSF2, RPS9, RPL31, RPLP1, DDX52, DNAJA1, HUWE1, PSMD9, MRPL55, SMC3, PDCD11, CHORDC1, CIAO1, NEMF, RPLP0, VARS1, CSNK2B, DNAJC9, PSMD4, RPL21, DDB1, PSMB5, ABT1, EIF3I, SMC2, RPL26L1, RPL5, MRPS11, SUMO2, RPS4X, PPP1CB, CCT4, TKT, COX17, DDX6, KXD1, UQCRFS1, CMPK1, RPS26, PPP1CA, CENPK, RNF8, SARNP, IARS1, RPL10, TMED2, RANBP2, PSMD11, RBM4, TIMM9, NOP58, PTBP1, NOB1, WDR46, RPS21, TFAM, SPCS2, TXNL4A, RAB4A, UQCRQ, MRPS2, REXO2, GTPBP4, MAT2A, RFC2, NOL7, LSM4, RBBP4, ANAPC13, MED4, RPL38, DKC1, POLR2H, RPL30, TUBB, TRMT112, DARS1, CCT3, SRP72, HNRNPC, ATF4, PSMG3, TAF7, HAUS4, RPS16, DTYMK, CYCS, RBM25, SRP54, RPS5, PSMD2, UBE2D3, SRPRB, LARS1, MZT1, UROD, MRPS18B, URM1, CDC42, SRSF10, GTF3C6, HNRNPR, TRAPPC4, UBE2N, FNTA, DCUN1D5, MRPS21, EIF2S1, MRPL14, CNIH4, BUB1, SAP18, TAF1D, MAD2L2, EIF4E, EIF4G2, MRPS12, MRPL36, EIF2S2, ADRM1, SENP6, SETD2, MICOS10, NDUFB8, ARGLU1, GRSF1, EEF2, LAMTOR2, COPS5, SUPT4H1, AP2S1, RBM28, COX5B, KRT10, ADSL, PSMA4, BRCA1, PSMC4, PFN1, MDN1, MCM2, WDR36, NUCLEOLIN, LAMTOR4, DNM1L, RSL1D1, NOP10, RAC3, PDCD5, COX6C, ILF3, DDX18, MCM7, RPS2, POLR3K, HSPD1, CCDC59, DNAJC8, GTF2F2, SOD2, SRSF1, UQCRH, GRWD1, GLRX3, DNMT1, DRG1, COX7C, RPSA, RPL11, CEBPZ, RPL13A, EIF3D, RPS11, IARS2, PHB2, PPIA, UQCC2, PFDN6, PRMT1, HEATR1, SLC39A7, DDX46, NAE1, NOPCHAP1, PRIM1, RRP9, MIS18A, PNPT1, HSP90B1, PMF1, IPO9, SNRNP40, RPL36A, MRPS6, TUBA1C, YEATS4, SRRM2, WDR43, VPS29, ARPC4, H3-3A, POLD2, SAMM50, ILF2, PSME2, NDUFS5, SEPHS2, CNOT1, TRNT1, SNRPF, AIRIM, GSPT1, HSPA9, DENR, PPP4R2, EIF4G1, ROMO1, ABHD17A, KIAA1143, SMC4, SF3B5, RPL36AL, ARPC2, SUGT1, PTMA, UFM1, PAXBP1, COA5, MRPL35, PSMD3, UQCRC2, C19orf25, NUTF2, SUPT16H, ATP6V0B, NSL1, SNRNP70, USP39, GUK1, PGAM1, CENPW, KPNB1, RPS3A, TRIAP1, SRP9, UPF3A, TFDP1, C1D, EIF2B3, EMC7, SRP14, CDC16, GNL2, GTF2A2, DDX10, DCTN3, URI1, CCNB1, RPS3, SRP68, NHP2, MRPL27, CRKL, MRPS9, RPL37, SFPQ, GPN3, CDC123, RBMX, PES1, SNRNP25, RPL4, SNRNP200, POLR2G, SLC25A3, LTV1, RPS12, IPO7, PPIL4, PSMB1, RRS1, GINS2, VBP1, LSM10, MAGOH, RPL3, ERH, BANF1, SON, RPL15, SAE1, COX5A, COPS8, TSR1, SRRM1, RBX1, XPO1, DHX36, PWP1, SRSF11, NDUFB3, CCT5, LSM6, NIP7, NUP62, SBDS, TRMT10C, DNTTIP2, RPF2, TMSB10, SSBP1, DDX1, TMA16, BRK1, NAA20, EIF3E, TRA2B, ACTR2, CCNH, CFDP1, PRPF19, NUBP2, TMX2, HMGCR, MRPL32, GFM1, RPL12, HNRNPL, LSM12, NACA, RSRC2, DBF4, MCM5, RPL26, SEM1, SSU72, POLR2I, EPRS1, RPL23A, BTF3, FARSA, EIF3F, TRAPPC5, RPP21, RPL18A, PSMB7, GAPDH, MRPS25, STRAP, PSMG2, FBL, EBNA1BP2, RPN2, NASP, PNO1, MRPL28, WDR83OS, POLR2F, KPNA6, RPS17, ETF1, RPS18, ISG20L2, RPL23, DPH3, ENO1, HECTD1, TIMM8A, POLR2B, EMC4, MED1, BCLAF1, ATP6V1F, NDUFA2, POLR1G, NDUFA11, IMP4, NOLC1, ATP2A2, SNRPE, TLN1, TPR, SPTSSA, NIFK, PSMD7, ABCF1, UTP6, MRPL22, STARD7, DDX21, DDX56, UQCRB, RPL7, XRN2, BCAS2, EIF3L, NSA2, SMC1A, METAP2, RPS19, MRPS22, LSM2, SUPT5H, GMPS, FNBP4, AHCY, PAM16, MRPL39, MRPL4, SRSF7, RPS27, BBLN, RBM17, POP7, NUDC, MRPL45, RPS13, SKP1, RPLP2, LSM7, SS18L2, MRPL16, ORC6, BUB3, COPZ1, WDR74, NUP54, GTF3A, NOL11, SEC63, MED28, TCERG1, DCTN2, YARS1, PRELID3B, HNRNPM, MRPL9, NELFCD, TCOF1, EXOSC8, MYBL2, HMGN2, DDX24, ABCE1, CIAPIN1, PPP4C, NCAPH
